Gene lists read by software from the paper's tables and supplementary files (Rummagene). Names were converted to human gene symbols, whatever the organism studied; row order is not kept.

Genes (699): HTRA2 GALNT10 HPF1 MTMR3 MKI67 METAP1D ITGAL ITGB7 LGALS1 IFT74 METTL22 LLGL2 LRIG1 MGST2 IRS2 IGFLR1 KLHL26 IMMT LRRC59 KLHL15 MRPS25 HSPA8 PGAP3 LOXL3 HSPE1 MED13 IPO7 JTB PARD6G IL2RA LPXN IGFBP6 IKBKE HES6 CYLD LTBP3 ITPKB NDUFA10 PKN3 IARS2 NCEH1 MYBL1 MYO1C MRPL43 INSIG1 NAA20 MPZL2 INPP5A LMNA LUC7L3 LGALS4 FBXO9 HLA-A LPCAT4 LY96 GPSM3 LPIN2 IFRD1 LPCAT1 MSRB1 FBXW9 PCBD1 LPCAT3 PDE4A MEF2C LCK MEN1 KCNC4 LYST LMLN KLRG1 KIF20B LRP1 LIAS HSD17B11 MAN2C1 MORF4L2 IVD HNRNPLL IGBP1 STAU2 UBC LAMTOR2 ID3 LRRC8A ITPRIP FMC1 HOMER1 IL15RA JMJD4 HVCN1 MED25 GABARAPL1 GRAP2 GOLIM4 HSPA5 KIF1B MPDU1 ITPR1 HUWE1 JAKMIP2 MAPKAPK2 HNRNPA2B1 PCID2 KLC1 DUS1L PKM PASK NAP1L3 HYPK MTURN LAMP1 HPGDS IMP3 MYO6 LRPAP1 MCU INPP5F KRT10 MACO1 LRP6 GTF3A METTL1 ITGB2 LYN HLA-DOA MATN1 LDLR OSBPL1A HSPBP1 INPP5D MCM5 PIK3C2A LPCAT2 LTV1 MFGE8 HNMT KTN1 MYC NOC2L KLRC1 XRCC6 MDM2 KLRD1 LEF1 IDH2 NDRG4 MCUR1 PRAM1 IL11RA PELP1 KIAA0930 PHKB IFITM2 LIG3 LIPT2 KDELR1 KRT18 KLF12 IGF2R SMG5 IDUA NAB2 SET HCCS HMGCS1 JAKMIP1 HDHD3 LRRC27 HSD11B1 DNAJC17 NSDHL KAT5 IRF9 IFT57 NME4 MSL2 KIF2A KLF7 KPNA6 MRE11 IL17RA RAB27B HLA-DMB GZMK GPD2 MSMO1 MYO1F N4BP1 MANF LFNG HDAC2 PDLIM5 GZMB LAMA2 KANSL2 NR3C2 NUDT7 GNA15 NR3C1 GMPPB ITPRIPL2 GTF2IRD2 MBD4 HOOK1 HEXB MAST4 IL1R1 PALLD KCTD3 MT2A MTA3 NOTCH1 MANSC1 MEGF9 PLXDC1 KLRC4 RNF7 SMAD1 PSMD9 TSHR IFI30 MAEA HUS1 ITPA NBN GSN KLHL42 PABPC3 NELFCD HSPA14 LARP7 KRIT1 MRPL3 LSP1 PCLAF LRRC37A2 ITPK1 TUBGCP6 GPR15 IKZF3 LAP3 TRNAU1AP LYAR ST6GALNAC1 INVS IFIT3 MRPS17 KCNH3 OGG1 MAP3K8 HM13 IL10RA MUC20 IL23A KIAA0753 LTB4R NANP MCMBP NKD1 GEM HACD2 NBEA MEPCE NADSYN1 DRC9 KLF4 LSM14B MKNK2 HSD17B8 ZNF28 TJP3 LYRM2 LETMD1 ISG20L2 KIF2C KLHL24 NAT10 LRRC28 NFKBIE NAT9 PTGDR NAALADL1 IL4I1 PGBD1 TARBP1 ITGA7 MAP2K2 NAP1L2 GRK3 PSMB1 SLC12A9 FASLG MAN1A1 SNAPC4 JUNB DDT NLRP3 KLHL6 LMBRD2 MAP1LC3A LRRC23 MKLN1 MAP2K6 MAPRE2 RGS5 IFITM1 MRPL57 ITGA10 NCR1 WNT1 IL12RB1 S100A8 INPP4A GPANK1 KLF9 NAA15 NRCAM RIN3 MPST KPNA1 NDUFS4 UBE2L6 SERPINB8 MASTL MGP IL12RB2 LCMT2 KLC4 ICA1 LY9 MGA HMOX1 LEPROTL1 INO80E LACTB IDI1 KLF11 LITAF LYRM4 KMT2E JARID2 LRRC42 RPAP3 TMSB4Y HMCES NBPF1 KCNQ5 HGSNAT MTMR1 MCM3 LSM6 JHY MAN2B1 LONP2 MARS2 MS4A7 PMS1 LRIF1 LTBP4 KHDRBS1 MARF1 SP110 SLCO3A1 METTL14 GNL2 NDUFAF5 ITGAE MRPS9 MCM9 JAK2 MCM7 HNRNPF KYNU MAP4K2 NDUFB11 HMGN5 KLHL7 JAZF1 MAF MAP3K5 NARS2 SUGP1 TSNARE1 MIER3 LSM12 MGLL IL10 LONP1 ITGA6 ITGA3 LATS2 KIF21B KCNQ1 HYAL2 ILK LYRM9 HPS6 NCOA3 S100B KMT2A INTS12 MAPK6 GRINA MKRN1 IL12A MAPK14 NECAB3 MESD LIPA KRT73 JUN ZCWPW2 POLR3K IPO11 SLC25A45 KHK LAG3 ITPR3 MT1E KCTD17 MCAM HRAS HTATIP2 SYNPO2 KLF3 LASP1 RFXAP RSRC1 NCALD PEF1 N4BP2 MAPRE3 HAT1 CSF1R RGS16 ICAM2 HLA-DPB1 IPCEF1 HECTD3 IL7R LSR MICU3 LGR4 VAV2 LYSMD4 KIAA0040 SAMD10 HMGCR NPEPPS IQGAP2 GNS KIF14 SKIL LGALS3BP MYO1E JAGN1 LSM14A HNRNPL GZMA MTFR1L JAG1 LIME1 MYO3B NANS KLHL21 HERC3 HPSE KLHL18 MARK4 MRS2 LAT MIGA1 MAPKAPK3 KDM5D LCOR LAMTOR4 KLHL27 PLEK2 HEBP2 LAPTM4B IST1 HNRNPAB LGALSL KPNA3 IRF2BPL LIMK2 THBS1 KBTBD8 SLC11A2 TAF4B KDELR3 NME1 LCMT1 ICE1 MTSS1 GALNT3 LDHA PCNX3 PCNX2 PCCA PPP1R2C LPP SS18 ZNF229 MYO7A LRRC58 INPP4B MREG MIER1 IDH3A KNL1 MARVELD2 HDDC3 LAMTOR1 NDUFS3 MIF TLR8 LYPD3 MAD2L1 MED18 PRKAR2A KRTCAP2 ETS1 NPHP1 STRADB MT1F GTF2H4 IFT140 KMT5A LMNTD2 LGALS3 EFCAB10 NOP16 SLC35F3 MRPL32 SORT1 PDE4DIP PAQR8 LMAN1 MYLK OSER1 GMNN LAX1 KMO PLEKHA1 MLX GALK2 LRRC14 KGD4 LARP1 ITK TCF12 TIMP1 GLO1 IFRD2 KLC2 MROH1 MRFAP1L1 MEFV NFATC2 KRAS IFNG HIVEP3 NR4A3 MANBAL ITSN1 PAN2 IL6R IL27RA GPSM2 KNOP1 INTS3 KDM5B MAGOH LCP2 NRIP3 MCTS1 ITGA4 KIF11 PLEKHA7 LYSMD2 KIFC1 KCNA3 KDM2A MED27 MRPL24 LUZP1 JMJD6 MTHFR METTL6 LY86 LIPT1 HAUS4 HMGB2 GNB4 HDAC11 LMBR1 OASL HOMER3 NSA2 LDLRAP1 HLA-E NT5DC1 IRF4 KDM4C TCERG1 RAB3D MYBBP1A MYL6B LIG4 HERC4 ITIH4 KAT7 HSD17B12 NDUFAF4 NIPSNAP2 MRPL23 KLHDC4 INTS7 IDNK GPR183 KIF15 HPCAL1 RAB11FIP2 MYO5A RGL1 GSR MYH3 INSR IRGM KLHL3 LIMA1 MIB2 PLCG1 MYO15A NFIL3 ITGAX HDAC1 IKZF1 MRPS18B MLYCD PLAGL1 NFKBIL1 KIFAP3 NLRX1 MEA1 KLRK1 MAP3K2 NQO1 INPP1 IL3RA HS6ST1 JUND GK5 NR1D2 TBC1D4 IRF8 ITM2B CTNS LAMTOR3 MED28 PACS2 MAPK8IP3 GBE1 KIAA1958 KIF3C HSPA2 INPP5K NSUN2 RUSC2 IL2RB PLAGL2 KCTD13 HADH KRI1 HEATR3 IMPDH2 ERLEC1 MTF1 MAP3K14 HNRNPA3 LEMD3 TIMD4 IFT27 IGF1R MLF2 GZMM MBIP HADHB L3MBTL3 LAS1L LCLAT1 GPR19 LSM7 MRPL55 HCFC2 POLE2 MPND
Column: BLOODA_ADV-2025-015894-mmc3.xlsx-Gene_Sets-Unnamed_75

Genes (699): POP7 MX1 NELFA MSN LDLRAD4 GNPTG HILPDA KRIT1 NDUFS4 LRRC39 EIF2AK3 PES1 MATN2 MACO1 MDN1 ITPR1 NLRP6 LYL1 GTPBP2 LRIF1 IPO5 HSH2D LEF1 KCNN4 PAX6 IL6ST LGALS3 ITM2B OXCT1 KNL1 IFNGR1 PPIA LIMD1 JAKMIP2 INSR MORF4L2 NOD2 LOX MYO1E MCTP1 LY75 GNG4 RPL19 NINJ1 PLP2 SOCS1 IRF7 KIF5C LCOR TNFAIP6 LAPTM5 HADHA KIF22 HSD17B10 GPR25 SOS2 ITGB7 IL10 KIAA0319L LCAT LAMTOR1 KRT73 MYO6 FRG1 MLLT6 MCTS1 PRX LTA LPAR6 LITAF LGALS9 KLHL2 MRPS14 NT5M LEMD2 GTPBP4 MARCKSL1 KRT10 IFNAR1 JPT1 HSPH1 MED22 INPP5F MRPL11 NAA60 IL15RA IBTK KRT18 MFN1 GSR GMPS ITPKB PHKG1 MAMLD1 TENM1 TBCCD1 ITGB3BP MOCS3 TRPS1 MAFF LIN37 MRPL43 MAP1B NARS2 JMJD8 RPRD1A NUCB2 UBQLN4 CUBN LMO4 MBD1 HCFC1R1 MRPL48 MAD1L1 KIDINS220 MED20 TMEM176A MALSU1 TINF2 LAT MAGED2 PDK2 LYST MYORG MAP3K14 L3MBTL3 KIFAP3 ITM2A SDCBP2 ITGA6 PAN3 HSDL2 ICMT LYSMD3 IKBKE MFAP3 IL1RN NF1 HSPA5 MX2 LIMA1 NEDD4L ITGA1 MOB3A LPGAT1 KLF2 RANBP6 MTAP NKAPD1 INCENP PIGT LETM1 PCSK5 HCLS1 RGS2 MXD1 LGALS3BP PDZD11 LMO2 MRPL2 INTS6L MCOLN2 MED11 MGST2 OLR1 NAT9 TWSG1 HMGN2 MAF INVS IRAK2 KCNAB2 MLYCD MTFR1L HDAC6 HHEX HSP90AB1 LAT2 JUN NR4A1 IL10RA NCK2 METTL17 LCMT2 LAMTOR3 IRF8 IRF4 LTK LGMN IFT172 GLRX KLF12 MMS19 PHF21A LSM6 NDUFB9 MYBL2 JADE2 IFIH1 MBD6 LY9 PORCN ZNF541 LDHAL6A LRP8 MMP24 INTS4 IL4R OTUD3 LSM14A MAK16 OCIAD1 STAT1 LTA4H MCUR1 LRRN3 LCLAT1 OTUD4 INTS8 RHOBTB3 MRPS26 JARID2 MAML2 NDUFA6 LANCL1 GZMB MTMR6 IRF2BPL MRPL16 IL13RA1 LZTS1 SLC29A3 LMCD1 RBPJ NUP58 NOTCH1 HNRNPR HVCN1 ING5 PSKH1 MCRIP1 KCNH2 LAMP3 MAN1C1 KCNK7 MTMR14 METAP2 IGSF8 MAST2 MZF1 IRAK4 ITK INPP4B HOPX MALT1 MRPS27 SLC25A53 HNRNPDL HSD11B1 ISG20 MYPOP TP53TG5 TUBB4A ILF3 NDUFS6 KSR1 LPP DOCK11 LMLN EVI2B LYSMD1 KLHL6 GZMK NDUFA7 LMBR1 LRRC58 KLHDC2 MYEF2 JAGN1 ITPR2 LSM12 IL2RA GNG5 RAB27B PLA2G4C GOLGA7 INSIG1 GNB5 IRF1 GNPNAT1 MRPL35 KYNU KDM7A MTM1 STAT2 HAAO KIF4A GDPD1 LHPP HIGD2A MZT1 ITGA7 NOL3 JAK1 MGP MTHFD1 NDRG2 MYOM2 MYLIP SASH3 TIMM23B IVNS1ABP GDAP2 HOMER1 LMAN1 JAK2 HIBCH HRAS NAP1L1 LPIN1 HSP90B1 MTMR2 TCEANC2 RAB3GAP2 PHACTR4 METRNL HIRIP3 NFATC3 KLF11 MIGA1 SLC41A1 MRPS18C KLF10 HAUS4 KLHDC10 KIF21B MIB1 LSM4 ETV6 GNPAT LYSMD2 LBH NAIF1 NRBP2 DUS4L HMGB2 MT2A NHLRC2 KIF15 LAPTM4A NFE2 ZNF491 NFYB JOSD1 LRRC8D KIN TET1 LANCL3 FIG4 LIPC HIKESHI NOSIP LARS2 ITFG1 MBP IDNK THEMIS IL7R SPATA2 KIF20B NT5E PRPS2 KLHL15 HEMK2 LAG3 IER3 MBTPS1 LAIR1 ITGAV HPCAL1 ISG15 MAP2K1 KIAA1958 KLRK1 NR1H2 MAML1 INO80E HBB IRGM MED31 MRPL24 MED10 SLC25A22 ZNF43 MCPH1 RNF32 HMBS IPCEF1 LZTS2 MAPK9 SAG KLF16 LMF2 HNRNPUL2 DDX18 HLA-DMA IL22 KCTD3 KLF4 IPO8 SLC71A2 MED21 PCGF5 HINT3 IL6R GALE MREG LPCAT4 NUP188 NOTCH2 PIK3IP1 GTF2A2 KPNA2 PARD6G LIPT2 LAMTOR5 GEM MAT2A LCK MAN1B1 PLEKHO1 KLRG1 SERINC5 JMJD1C PNPLA7 KLHL9 LPIN2 LARP1 KMT2A IL12A KIF9 HPSE IGF1R MMP9 LGALS1 KLF6 GTF2B IFI35 MAX KAT7 MTERF4 LZTFL1 CTBP2 LUC7L SETD1B HAX1 NCOA1 LYRM9 MSL2 HELZ2 MFNG IFITM3 MFHAS1 HEATR5A IL3RA KDM5A HEMK1 RHOC IL18R1 NRIP1 NR4A2 NCOA2 HBP1 PARP3 MRPL51 MED7 LRRC59 MCC LMNTD2 LCORL IFI27 NAV1 INPP5K MDH2 KIF2A NFIL3 SCUBE3 IPO13 LYN IFRD2 MTRF1L ITGAL MAN2B2 KPNA4 FRMD8 HLA-DRA LRBA IBA57 PDGFRB HNRNPLL MAP1LC3A ME2 LIMD2 IPO4 MAPT KIF11 TNFSF12 METTL27 LBR IK NUDT5 HTT IFT27 MTHFD2 ITM2C MLLT10 PIDD1 LLGL1 MATK HLA-DOB HSD17B12 GOLM1 IMMP2L LMO7 ME3 MAD2L2 MS4A7 IP6K1 MACROD1 MYO16 LZTR1 NDC1 IQCE ING3 MAP2K6 PTGDS POLR1A NCR3 SUSD2 MTOR UCP2 PAPSS2 KRAS KIF14 MCAM KAT2B HCK PSMG2 NOTCH4 LPAR2 NUMA1 KIF16B IL7 KDM2A TGFA MDP1 MC1R SNED1 LAGE3 ICE1 SMAP2 HSPA14 MTHFS ICOS PDIA4 LY6E HSD17B7 MIOS MRC2 HGH1 NDUFB2 IRS2 TCTN3 IDH1 HDHD5 MCM2 UST MDM2 PTPN22 IL2RG IL18BP LCMT1 MCTP2 HES1 ITCH IFITM1 METRN KLHL23 TTC12 LRFN1 IVD KCTD20 MRPL14 ITPRIPL2 IL1RAP LRWD1 INTS7 NAB2 IRF9 MAP3K5 LDAH MTHFD1L LYAR MED30 KTI12 SYTL3 CYTIP NPRL2 IQGAP2 NOD1 KCND1 NSD2 MICALL2 HYAL3 KCMF1 PTDSS1 MSRB2 KIF13B PCOLCE GZMH MAP3K2 GPN3 LSR KMT5B KIAA2013 MBNL3 PRNP LGALS2 LRPAP1 LAPTM4B MGAT5 IMPA2 LAS1L NAB1 GLTP NOP16 MAP4K3 IDI1 PDCD2 IL15 JMY LEPROTL1 LUZP1 MRM1 MAPKAP1 MOB2 FKRP GRK6 KDM2B MSH3 MROH1 NEK6 JOSD2 RPL18A P3H4 MAPRE2 LACTB HOOK3 MYO9A IP6K2 IER2 LDHB PIGV KANSL3 LRRC8A ITGA5 PEPD MGRN1 INPP4A POLD3 SNTB1 PLD2 PIP4P1 MTREX LTB KLHL3 SH3BP1 NAGPA EIF3K NDUFAF4 IL10RB NEIL1 MCL1 XPNPEP2 HLA-A NFIA MAP2K7 ITGAM LAP3 LRP10 HAUS7 ZNF707 LMNA METTL13 ING1 MAP3K12 NUDT15 KYAT1 ID2
Column: BLOODA_ADV-2025-015894-mmc3.xlsx-Gene_Sets-Unnamed_76

Genes (699): TFIP11 MYH9 MXD1 MAGEH1 LPCAT3 IVNS1ABP KLHL7 IPCEF1 HADHB HSPE1 KDM3B LITAF TNNC1 ITGB1 MEA1 ISG20L2 MYO5C MYORG NOMO3 MOSMO HNRNPA0 NFKBIA KIF18A JADE1 GTF2H1 METTL2B LRRC37B LRSAM1 LDLRAD4 LPCAT4 ID2 IFNGR1 ODC1 LATS2 GPR183 HTATIP2 ISYNA1 NAPA MAML3 NSDHL MRPL17 TDRD7 MAP3K1 IL1RN LBR SOCS3 IMMT TXN2 SELENOW NFYC NELL2 MED31 MAP3K8 PCID2 LAIR2 MAP4K1 WDR24 MLEC KIN KLHL6 LAMP2 LRRCC1 JMJD4 MAP3K5 PLPP1 IRF9 MTMR14 IKBIP METTL9 TTC7A TK1 LHFPL2 NDUFS5 KIF3A LAX1 NR1D2 CYP2E1 JUNB TNF KIF20B IRF1 NFATC1 IFT80 NEURL4 NAA15 LEPROTL1 KPNA1 KLHL29 NIPSNAP3A MAPK6 MAF NBEAL2 CYBB IMPDH2 KMO NADK MAP3K4 HAT1 MAN2C1 SCGB3A1 MAK16 KLRC1 HNRNPU NOP2 MAF1 TMEM44 MICU3 GZMK ITGAX LCLAT1 NCR1 NRP2 IMPACT ITK GSDMB LAT2 GPR137B ECI2 MIS12 MIIP LCMT1 LGMN ANKRD11 KLHL25 MICA RFXAP KRT73 TPK1 IGBP1 KLHL21 GPC1 JAK1 IL6ST NFRKB LRRK2 ID3 LRIG1 FUNDC1 NRF1 GLRX MYO1C KANSL2 LCP2 ITM2B ISG15 LYZ MAL GPR107 MBNL2 LIPA KCTD17 OVGP1 PLEKHM3 PRR4 LSM4 KCND3 JUP MED13 MYH11 MTMR11 MDH2 MECR MTMR10 HYAL2 HEMGN MAP2K3 NELFCD MCM3 HID1 ISG20 MAST3 MAPK12 MED18 NSD2 HLA-DRB1 MRPL40 PPP1CA LASP1 PIK3R5 PDIA5 ME1 LRP10 KLHL15 LBH GCAT MLLT6 ISCA2 EXOC2 MYO15B MRE11 GSR FLYWCH2 INO80C DACT1 INIP INO80 INTS12 FNDC4 PWWP2B IQCC MVB12B PELO NPC2 MAST2 MBOAT2 MRPL38 PARP8 MSANTD2 PEX11G MCFD2 SOCS1 ITGA4 HUS1 HM13 PIM2 IFI30 NPR2 NFE2L1 POLB ITGAL OSBPL1A KLF7 IFNAR1 MZF1 PTCH1 SH2B3 KCTD7 MFGE8 RNASEH2C IRF8 LATS1 LZTFL1 MTFP1 TMEM43 HNRNPUL2 MAP1LC3A MRPL52 GOLPH3L INTS14 LYPLA2 MAVS MTHFD2 IGSF6 IL10RB IL13RA1 PIK3CG MPC1 SPDYA MANEA POT1 NXF1 IZUMO4 ICAM1 MBD2 ITCH MPRIP MRPL9 RHCE PERP HMGCS1 IMP3 NETO2 MAPRE2 MIF TRAPPC6A UBXN7 IL18RAP KIF23 LYRM7 HSDL2 GEM MBP PBRM1 NDUFB8 PPP1R13B MS4A1 LPCAT1 TTC23L LY9 SLC5A6 POGK KLHL20 NID2 HNRNPH1 KATNB1 INSIG1 KDM1B INTS3 P2RX4 MAP7 SLC71A1 MAP2K6 NME6 LETM2 TMED1 EIF3K PCSK7 MYO6 INTS8 HLA-B KLF2 IQSEC1 IDH2 NDUFB10 ITGAE GMNN HVCN1 HPDL OAS1 HCCS WNT1 NDUFB9 KBTBD2 LNX2 HRAS RGS1 HPS3 TAP1 SAXO6 RSPH4A NDFIP2 NDFIP1 MRS2 MVK ZNF554 HERC1 INCENP SMC1A ITM2C KIAA0930 MYRF GOLGB1 NGDN MFHAS1 MKRN1 LILRB2 DPY19L3 HDHD5 SFXN1 SLC7A7 MRPS2 IDH3A MELK NDRG3 PPARGC1B PLEKHB2 MORF4L2 RFXANK HPF1 KMT5B MEX3B EXOSC1 MRPL19 MVP KBTBD11 MMD LGALS9B GRK6 MAP3K7 TSHZ1 ST6GALNAC4 ING5 GOT1 IQGAP2 IPO11 RPL31 SV2A MOAP1 LGALS3 OPLAH OSBPL5 NOCT IDE NPRL3 LCP1 GPR132 KDM2B MIEF1 INPP5K MEF2A HEMK1 HMGA1 HEG1 DRC9 LPGAT1 KIFC1 MED29 RLN1 HSF4 IL10 MACF1 JAK3 MFF KCTD9 LSM14A NSA2 ISY1 OMG MRPS34 ITGB4 MTIF3 PARVB HEXIM2 HSD17B7 INTS9 LTBP3 ITGB7 KLF4 NCKIPSD MAPK14 IRF7 MAP3K14 MTFR1L LMO4 LIN9 IRAK1BP1 GPN3 NAGPA KCNN4 MYC NUP214 ITPKB KLF12 MMP11 LONRF1 IL11RA MASTL KLF5 MRI1 KPNA3 MAD2L1BP METTL26 LYAR LMCD1 IL4R MAP4K3 MMS19 NCAM1 LEF1 LDAH KCTD2 MON1A LUC7L MGST2 LY86 MAP3K12 GIMAP4 LRRC42 MTMR9 NFATC2 PSD3 MALSU1 KTN1 MNT OPN1SW IFNG NOTCH1 MAGED1 LANCL2 HERPUD1 KIF22 NEK6 JAK2 SLC68A1 MRPS26 MEPCE HOPX KBTBD7 VASH1 ITGA3 LPP HCK NACC1 HSPA5 KCNK5 MCF2L JARID2 HSF1 DEPTOR NUMA1 HDAC7 LSM5 MTMR3 LDLR MED11 LAMTOR4 N4BP2L2 MT2A COXFA4 JUN HEMK2 IKZF1 LMF1 PDK4 ZFX LYRM9 INPP5E NINJ1 PPOX JPT1 MFNG IL12RB2 LAGE3 HS3ST3B1 LAMP1 NLGN2 HDDC3 NECAP1 HPSE LONRF3 NDUFA13 PPP1R3F PHACTR1 MSL2 LINS1 IREB2 LRRC23 NET1 ID1 KLHL24 MAP3K11 MAP2K5 KANSL1L LEO1 PLEKHN1 PDLIM1 RAB6B MRPS16 KATNA1 PFDN6 IRF4 IFI27L2 LRR1 LYPD3 LARP1 IRF2 PCNP ITPR1 LAMTOR3 GRWD1 KIF3C LYN MED7 ISCU LTV1 SLC35E4 MFAP3 IKBKE ITSN1 LAMTOR1 TGFB3 MAP2K4 KMT2E HTATSF1 LZIC IL2RB LGALSL NEK9 JAZF1 KIF2C MCMBP MSRB2 MYCBP2 IRF3 NDUFC1 MCM8 NIPA1 MKNK2 LRRC14 NEU3 MGRN1 HSPA1L RALGPS1 METTL1 IFI16 LRG1 HIVEP1 ICOS LIMK2 MAP3K2 GABARAPL2 PCBP3 SEM1 EIF5A2 KIFC2 IL2RA KRAS IFITM3 SARS2 ITGB1BP1 PTEN NPEPPS IL18R1 HJURP KDELR1 SLC43A2 LPIN2 KLC1 PIK3R1 PTPN13 LRRC8A PTK2B MCOLN2 MAGI3 NDST1 MTERF3 SH3KBP1 MX1 LRP8 ITGA5 HADH IL1R1 LAIR1 IER2 IDS STK40 PARS2 LHPP IFIT1 IPMK PITRM1 MTMR8 GZMM LCOR METAP2 IMPA2 KRT1 HDGF LRRC1 ITPR3 KLHDC3 PCIF1 LDLRAP1 LEPROT NPL MTSS1 MX2 SCML1 KBTBD8 JAG1 IL4I1 POLR2J2 KAT7 IRAK4 NDRG4 HIVEP3 HIRIP3 LAPTM5 KLF6 MAP4K2 LRRFIP2 HYAL3 HSPA9 KCTD12 LGALS3BP KRT2 KMT2A KLHL18 POLR2G GSTO1 ITPRIP IFRD2 TESPA1 KBTBD4 NAA25 L3MBTL3 PTS KPTN LRP12 PHGDH NRROS MCAT MAN1A2 IRF5 LCA5L NDUFB4 NR2C2 MYL12B SEMA3A LEPR JTB HLA-DMA KRABD4 IRGQ LDB1 MBTD1 INTS6L MFSD2A HK2 MMP24 MEF2D IL6R MAN1C1 HMBOX1 OLA1 LMNB2 IFI44 SRPRA NDUFA7
Column: BLOODA_ADV-2025-015894-mmc3.xlsx-Gene_Sets-Unnamed_77

Genes (694): KLRC1 NDUFA13 KMO KLF4 KIF24 IFI30 MAZ MVD IRF2 LILRA2 KLF7 KCTD12 NTPCR PCSK7 LDB1 NCK2 PILRB MTHFD1 PPP4R3A IAH1 LRRFIP1 KCNN4 NECTIN2 IL6ST MDM4 IL32 HERPUD2 KTN1 XPNPEP2 METTL18 MOB2 STAP1 MSS51 LRIG2 GNG10 MRI1 PAF1 P2RY13 MGST1 LRWD1 LZTS3 SAG IFT46 NAA40 TBL2 JAK3 KLF5 IRF9 NDUFS5 RPLP2 CYTH4 OAZ1 ISG20 NR4A2 MAF MRPL22 NUMB PCMT1 JPT2 NQO1 TOMM70 GPR65 HSH2D MFGE8 NUB1 PPP1R12A PEA15 ITM2C IL18BP MCM6 LRRC58 IKZF2 IL1B KLF16 MRPL35 MAP3K8 MRPL24 PPP1CA HIPK1 KIF2A LIPA RNPEPL1 ZNF419 NR3C2 INPP5A SCN8A LONP1 LARP4B TRMT2B PAWR MCEE NDUFS7 LDLRAP1 MANF MTR ITGA3 OXT GTF2A2 HSPA1A JUND MTFR1L SSR2 IMPDH2 LARS2 MAGED2 MYB KIF11 LDAH NSD1 URGCP LYST MAGEH1 ITGB2 GDPGP1 HTATIP2 MTIF3 IKZF1 LUC7L LGALS2 NEDD4L PDE4DIP KCNK6 HLA-C MVB12B SYT2 MRPL47 KAT6A KGD4 IL10RA LMF1 MXD4 PEX1 NOC2L PAN2 ING4 HEMK2 LMO4 TBC1D8 HSDL2 GRAP2 MYL6 HMGCL MCUB JMY MAD1L1 JARID2 ORMDL3 LEO1 MDC1 TGFB3 NLRP3 SLC43A3 PRCC KIT MTAP IDH3G NAGA LRP11 UCHL3 THOC2 INTS2 MRPS33 KIF21B MYOM2 MAP1S GTSF1 LTA ITPRIPL2 GALNT3 NFAT5 PLXNA3 MLXIP IFNGR2 LITAF MFHAS1 MID1IP1 IFT140 PADI4 IGFLR1 IBTK TMEM127 MYLIP NDUFA2 MGMT HDHD2 OAF LCP2 SENP3 MAPK8IP3 SHISA5 POMGNT1 OVGP1 METRNL RANBP2 GSS HLA-A PPCDC KCNK7 IRS2 MX2 HERC1 MRPL4 LATS1 MXD1 NEURL4 LRP12 PLS3 LIN37 MEMO1 KIAA2013 LRRN1 MINDY3 INO80C HNRNPH3 MTERF1 NAB1 MSANTD4 MAT2A LAP3 HPS3 KIF9 POLL KDSR NDUFC2 HMGB3 SV2A IL17RB FNIP1 FAM117A MGAT4A IFT81 JUNB MAPK6 METTL22 PEPD KCTD15 UBASH3B JAG2 PIM2 PLCB2 MAP3K1 LST1 MAP4K4 PLCD1 KANSL2 JMJD6 IPPK IK NUDT21 DCP2 KNOP1 ITGA5 N4BP3 PFKL HMOX2 RGL1 KDM6B IL2RB HYOU1 IRF2BP2 LRRC2 LCOR MED8 MFSD2A KPNA2 LNPEP TMEM79 HIKESHI MYC ITGAL IST1 RNF19B PFDN5 INVS NDUFV2 HLA-DOB MYBL2 MAN2A2 INO80E ITGB7 MOB3C LGALS8 MAK16 LLGL2 PKIB RAB3A MRPL27 NANP KPNA1 HIGD1A ISG15 LSM7 PTGER4 LRRC59 SLC17A3 MAN1C1 PRKAR1A NEK7 INSR NRDE2 IL7R KBTBD11 KCTD21 MPHOSPH10 MAP4K5 HSD17B11 IRF7 PTPN14 KLHDC10 IL2RA NR1I2 MYADM FRAT2 MED21 HK2 PRKAR2A LPIN2 DTL NFX1 MPZL1 LAG3 MX1 IQGAP2 ID3 LRP8 LSM12 HDAC3 GRAP LSS GIMAP5 LTBR HECA TIMM17A KPNB1 MGST2 LACC1 PHLPP1 GPHN KLHL36 HM13 MECR JTB LGALS1 MGP HPRT1 MKRN2 ICAM1 KDELR1 KLC1 IPO8 IL1RN MPP1 PRG4 NDEL1 MTMR7 LETM1 TTL LPAR2 THNSL2 MARK3 OAS1 MRPL54 LSM14A LCK MTDH PABPN1 RNF126 SLC67A2 NFE2L1 LMAN2L SASH3 SMTN MAPKAP1 EEF1D LRPAP1 PHLDB2 PXMP2 LPXN PCSK6 LDLRAD4 MAFF NEDD8 ITIH4 NFIL3 NAB2 LHPP MUC1 MED29 ITK P2RX7 OCRL KLRG1 LZTFL1 LIME1 LUC7L3 KBTBD2 IL15 MAFK IL18R1 NDST2 NF2 RAB25 MAP3K3 NCOA1 METAP1 NRBP1 MRPS7 KMT5A SLFNL1 KIF4A JOSD2 KIFAP3 ZNF420 RIT1 MRPL49 MFAP1 PHF19 NFXL1 HES6 MAP7 MAN1A1 LANCL2 MYO9B LYN IMMP2L GPHRB IL2RG KAT5 ITPKB MBOAT7 KRTCAP3 KLHL21 L3MBTL3 NET1 MAD2L1 ITPR1 NDUFA7 KLF6 MAP3K6 NAPSA NUDCD3 LEF1 ITM2A KIAA1191 ING2 MSL1 IMPA1 KIFC1 LIMK2 IRF8 MAPK14 MALT1 LAPTM5 LAMP1 INTS13 ITPR3 MVB12A IVNS1ABP LIMS1 MBP NCAM1 NR2C1 GLRX SPINT2 NPL PATJ MAST4 NOTCH4 KDM7A NKAPD1 HDDC2 MAP3K14 OLR1 MDN1 KLRB1 UCKL1 KEAP1 KCNA3 PPM1L IFITM3 KSR1 SELP LIG1 NPHP3 LRIG1 SNED1 MFN1 ITGA4 KDM5B NOC4L NFAM1 SAXO6 LRRC37A2 MAP4K3 NIPSNAP3A SLC71A2 IFIT2 NCOA2 LEPROT PDE4B LAX1 OPTN LY75 GDAP2 ME3 PFDN2 N4BP2L1 HSPA13 HMGA1 UBQLN4 MARS2 TNFAIP2 MAPRE2 IFIH1 KIAA1958 INPP5B MBNL3 MXD3 ISYNA1 HSPE1 GNG11 HLA-DOA ST7L MIER2 JMJD1C HDHD5 KIF23 IL6R MAN2B2 ITGA7 SESN3 MLLT6 MCL1 MNAT1 MATK GSTO1 LGALS3BP HPS5 KPNA4 KAT2B MND1 MBNL2 SLC71A1 LAPTM4B HMGCR METTL1 LGALS9B IFI44 LIMD2 VCAM1 LPAR6 NME1 MAN1A2 MRPL19 NHEJ1 IRAK3 MED23 NCS1 IRF1 MCPH1 ETS1 HMGN2 PML IL12RB2 TLR3 NSMF MAP2K2 INPP5K TLCD1 KDM2B ICA1 MON1B MTHFD2 SH2D4A LMO2 MR1 MCMBP IDH1 MAST3 IFT57 IFI27 NMB MS4A6A METAP1D MAL HMG20A SLC33A2 LYRM9 HYLS1 KIF1B LRR1 MROH1 RING1 MARCKS LAIR2 LRRC23 MYCBP2 HPF1 MAGED1 IDI1 LINS1 GSR OAS2 MYL6B DHX58 LTA4H PODXL LRRC40 FAAP100 MCTP2 MICA MED31 MAPK1IP1L MRPL23 IL16 EML3 MYO7A NHP2 KCTD9 MAP1LC3A NECAP2 ITPKC MRPS16 KLRK1 IFNG LRP10 MS4A1 KLHL6 IL12RB1 LY6E IQGAP1 SERPINB1 MATN2 LY86 TSC22D4 IRF4 SLC5A10 NR1H3 DAD1 LYAR PAXIP1 MFNG SERPINI1 IL17RA KCTD5 MED12 NACA NR1D2 MED20 PTPRE LAMP2 MED9 JAML LGMN PITHD1 KLHDC2 MED4 MFAP3 LPGAT1 KMT2D LMBR1L HSD17B10 REL MBTPS1 LIAS NAALADL1 INTS11 ITGB1 RAB11A NAF1 HS1BP3 LAMTOR4 ZNF891 HMCES PRCP HNRNPC KHSRP JUN MRPL15 KHNYN LIN9 LAPTM4A KCTD3 IFRD2 LBH ITGAV PEMT HOMEZ IL10RB MZB1 MCOLN2 GTF2B IL27RA TINF2
Column: BLOODA_ADV-2025-015894-mmc3.xlsx-Gene_Sets-Unnamed_78

Genes (696): NDUFB11 KIAA0930 MTHFD1L IDE IFI16 IRF4 LY6E KLHL8 MRPL44 IFI35 KDM3A MEGF9 HTATIP2 ID1 METAP1 HYOU1 LCK MOGS TNFRSF1A MAPKBP1 LCOR MFSD8 PUS3 VPS11 JTB KCTD18 MN1 OXSR1 NAPSA ITPR2 NDUFS1 MRPL24 NLRC3 TACO1 NUP210L LDLRAP1 HSD17B7 GNG10 MARCKSL1 MYO1G MTA3 NCF1 LIMS1 GLRX MCM6 MXI1 FAS LEMD3 MAPK11 ISG20L2 HMGB2 INF2 P2RX4 RFC3 HNRNPA3 KPTN HOXB2 ISCA2 PTPRA KCNMB4 MAP3K20 SLC22A17 NXF1 MYL6B MBLAC2 KLF6 LPCAT1 MAFB LRRC28 NSUN6 NUP43 P4HA1 NR4A2 MIER1 TBX19 LIME1 PRKACB LMAN2 NELFE MIF MAP3K4 LYPD3 RPS6KL1 LRRC8C MAST2 MED31 LTV1 MAPKAPK3 ING3 MT1E MAP7 RALY JPT2 NRF1 LY9 LGMN LPP TK1 IFI30 IFNGR1 LAX1 LGALS1 INSR DTNBP1 NUP188 ORMDL1 MAP3K5 NAA60 LMF2 MYOM2 MAPKAPK5 MRPS33 KHK VCPIP1 METTL26 MYPOP KPNA1 LUC7L MAP2K3 POLR1A HMGN2 PELI1 OASL IL11RA PIK3CA KCTD5 PPIE GPI PCF11 POLK METTL3 JPT1 INSL6 LGALS3 MYL6 MMD KIFC2 KYAT1 ULK4 LETMD1 MIPEP LRRC8A LHFPL2 MIS12 LSM14B IPO4 LEF1 PRPF19 HEMK1 PGRMC2 SIGLEC10 METTL2B MYH7B NKTR NSMCE3 LSM12 RBM17 SERPING1 MEAF6 NDRG1 NFE2L1 MOSMO ME2 GNPDA1 KIF20A MFHAS1 KTN1 MRM3 LETM1 KIF22 HIF1A MAP2K1 HERPUD1 PLAG1 LGALS9B HECTD1 LILRA2 KEAP1 MDK ENPP3 KCTD11 KTI12 GPR68 INTS6L MAST3 SPARC IL21R MX1 LINS1 NR3C1 USP42 LMNA MEF2A PANX1 TMEM176A NMNAT1 ITGB1 IRF5 KPNB1 TMEM38B NIF3L1 PTPRO PRDM5 CYB5A KIF21B PRMT9 NOC2L MAFG LAMTOR5 NFIC SH3PXD2A LRRC40 LTB N4BP2L1 INTS9 LEPR KRT73 PHB2 MZT2B MTERF3 LGALS3BP HIRIP3 LSM6 IZUMO4 MLH3 DMTN PLEKHA8 NIPAL1 IFI44L RRAGC OXNAD1 PABPN1 MARVELD2 MGA KIAA0586 MAX MSH3 MRPL52 LRRN3 MAP4K4 MYO1F MTERF2 ITM2C PET117 MED29 LRCH3 KLF13 IMMT UBE2D4 MAN2C1 IRGM IGFBP4 TAP1 MED22 LEPROTL1 HSPD1 LEPROT LXN NSMCE1 KPNA6 MYO6 RASSF3 RRP12 LRRC8D NOD1 OSBPL5 PLEKHM3 MOSPD1 MAF HPSE PLA2G15 IDUA NCF4 NUDT16 OSBPL1A LPAR3 PLEKHA2 LASP1 KCNA3 LYAR IL4I1 NID1 PYGM HLA-DMB HLA-DRB1 MBD5 JAGN1 MAU2 MAPK7 NIPA1 MAP3K6 ITGAL MBNL2 HMBS HIGD2A HMGN4 LYRM7 KLHDC3 TTLL12 MAML2 METTL23 SEMA4F NFE2L2 ITCH GSTO1 MAPK12 LUC7L3 LAP3 PLCB3 KYNU LDLR KIF2A HIGD1A KDM5C MRPL16 TMC4 PDE3B LRRK1 LIG1 IMPACT MYO1E HOOK2 MCEE IL4R GSTZ1 MLEC KBTBD11 ISG20 PAM16 TIMP1 LMTK2 MAPRE1 JAKMIP1 PDZK1 NPAS2 SMAD7 NRIP3 MECP2 HACL2 MCOLN1 MAPRE2 INPP4B INCA1 GSS MBD2 NAMPT IRF7 NTMT1 HSBP1 NHSL2 FSIP1 ZEB2 PPP1R2C MYO18A LACTB2 PTGS2 MPHOSPH9 KIF3A HMGB3 MRRF HIPK1 KDM2B DLD ING1 LRPAP1 NUP35 LMO4 NME6 SNAI3 KCNQ5 ZNF502 MID1IP1 MAPK1 GZMA JUND SCRN1 SLC39A1 SYCE2 KMT2A KDELR1 IMPDH1 NRGN LY86 HLA-A IFT43 LIMK2 PHTF2 PDLIM7 LSM10 LAT2 IDH3A PLEKHO2 LTA MCF2L IL3RA KDSR MYBL2 TLR8 MR1 SNX16 MAN1B1 INPP1 PAK1 KDM7A RGS16 MT2A MTHFS MAFF MED17 MKNK2 IMPDH2 IGFL2 UMODL1 IDH2 NOP58 NAB2 NRBP2 LAMP3 LTBP3 LAMTOR4 LITAF LPCAT2 IL18RAP NF2 MAP4 NEURL4 RGS3 MCFD2 DCAKD MAPK6 LAMTOR2 LPGAT1 LARP1 PIGV STARD3 NAPB NDST1 NAP1L2 NAA40 KCNN4 LEO1 MDC1 STAT3 KANSL3 MAP3K1 NAAA ITPA MFSD6 MBTPS1 MAN1A2 INAFM1 LIG3 MFF MATR3 IKZF3 NDUFAF4 PHF1 JADE2 KLHL24 IFITM3 PTPN9 IL2RA SETD1A KIAA0040 MEST PRPS2 MED21 KLHDC10 NEDD1 GLO1 INPP5F MCTP2 MAP1LC3B PTGER2 MYEF2 ETV6 MRPS25 PIP4K2A IQGAP2 TOP3A LTA4H JMJD1C IPO9 KLF4 PHRF1 GTPBP3 KCTD12 L2HGDH PRPSAP2 POLDIP2 KLRC3 LRWD1 MTMR10 MARS2 LTK ORC5 PIK3CG HSD17B8 LATS2 ITGAX IL18R1 LMNB2 PDK1 MLKL MCM10 GTF2H1 IFT74 POU2AF1 ITGA10 MEMO1 ICOS KLF10 MRC2 MAMLD1 NSFL1C NDUFB10 TLN2 ORC1 MOB1B MTMR1 PSME1 MANSC1 MON2 HSD17B10 ZNHIT1 PAPOLG MAPK8IP3 MFGE8 KAT6B MXD4 MSRB2 MBD4 RMND5A OGN KLRG1 ITM2B MYO10 NNT HLA-E LIPA MAP7D1 NAIF1 KCNK5 SLCO4A1 MMS22L KLHDC2 LIPT1 TCF12 MSC FOXO1 NUCLEOLIN MAP4K3 MRPL33 PAK3 MALT1 MFAP3 HSPA1B SHMT1 MRPL45 IL7R ID2 HSCB KCTD21 ITGB7 MAIP1 KIAA1958 NR4A1 IRF8 MAP4K1 RGS14 IPO5 MPLKIP MCTP1 METTL1 NCK2 NAV1 NFKB2 MED23 ZNF691 LLGL1 PDCD1 MED9 NCBP1 MCMBP MAGOHB MTIF3 KATNAL1 IL10RB IFIT1 MAPK13 SFMBT2 KLF7 MRPL42 IMPA1 NOA1 HLA-G HINT3 LCORL FAIM HSD11B1 SLC9A6 KMT2E UNKL IER2 IL2RB IFNG KLF2 LMO2 IL1RN LIMD1 MRPL41 LPCAT3 ST6GALNAC1 KMO GEM LRRCC1 NR4A3 KIF23 MYO1D KCTD2 GRINA LSM14A MAN1A1 NDUFA7 ITPR3 SLC61A1 MATK RPRD2 MFSD2A MPG IFT80 MAPK8 JRK MACO1 IDI1 LPCAT4 MGLL NISCH MAD2L1 KYAT3 KCTD3 JUNB ISG15 MLYCD MANF HDAC3 MAP4K2 NIT2 MROH6 KIF3B LIPE MYORG TINF2 MLX SEPHS1 IFIT2 ITPKC KDELR2 MCOLN3 IGF1R MND1 MEF2D IL15RA HELB PARP14 NASP NECTIN3 OPA1 NUDT3 MYC MGAT2 EFNB1 NCOA4 LRRC32 JOSD1 NOLC1 MAPKAPK2 HMG20B LYL1 IKBKE MGP MIDN DBF4 MAP2K7 NOP16 INSIG1 IFT172 KLF11 KANSL2 NUBP1 LIMA1 LYST LAPTM5 VSIG4 ITGA5 MCM2
Column: BLOODA_ADV-2025-015894-mmc3.xlsx-Gene_Sets-Unnamed_79

Genes (708): KCNN4 IQGAP1 METTL14 PARPBP FAM219B MYOT FXYD5 IFIT3 JUNB INSR KIAA1191 GPRIN3 KLF2 NCOR1 MFNG GSTO1 PIK3CD MAP3K8 EIF3K SLC15A2 MED29 LCOR MFAP1 TMEM203 PHLDA1 MYO19 MPEG1 PGF LRP8 NOCT LPIN1 THEMIS2 LDLR IRF2 MICAL3 PARP16 LPGAT1 PEX19 NIPSNAP3A MMP9 MDH1 MYO1D KIFC2 NLN PRPF6 IFI27L2 RTKN2 PAFAH1B1 MIS18BP1 NTRK2 TLR4 IL10RB MAMLD1 IL2RA LRRC8D INO80E LNX2 MTFMT TMEM45B RETREG1 PRRC2C NEK4 MAP3K1 TEX264 LAG3 MAK TBXA2R OSBPL11 OAS1 PPP4R2 MRS2 SLC2A1 MAD2L1 MRPS28 KHDC4 JAZF1 MAF1 NHLRC2 KAT2A IREB2 MAPRE2 INPP5B ITGB2 NPM3 LIPT2 POP7 MIER3 OSBPL9 MYRF JAG1 LINGO3 KMT2A LAX1 NUF2 LCMT1 LETM1 PLXNC1 MARK2 LRPAP1 POLR3A NFKBID KANK1 ZNF687 MAN1C1 LRSAM1 IRF4 NAT1 PHRF1 SPNS3 LRP10 KDM5D NDUFS2 LRRC40 MAZ MAPK6 NUMB GNPDA1 MPV17L2 LONP1 METTL3 HLA-DRB1 MYCBP2 TBC1D13 MCTP1 KHNYN INPP4B HES6 GGH MED30 LMTK2 KLHDC2 SNAI3 NEU1 JUP GOLGA1 MCL1 NCBP1 M6PR UPP1 MLLT6 KRIT1 ITGAE MPND PADI4 ZFP28 PDCD5 NLRX1 LGALS9B KNL1 ITM2C WNT7A LGMN LRIF1 GIT2 LMO2 MCOLN2 MYH11 KLHL23 NFS1 KIF20A NPC1 KIF5C KCTD7 MAGOHB IBTK IL18RAP LTA4H MICA RHOBTB2 MBNL1 MMP11 PHF13 KIN MRPL24 PRCP MCC PITHD1 NCF4 MPHOSPH10 SLC9A8 NAB2 KANSL1 SMARCA1 MLEC NRSN2 LYRM9 WDR27 IFT22 MAP2K1 NRBF2 IRF6 KLF4 OXSR1 PSMB8 HNRNPA2B1 MEST SLC47A1 IFRD2 MAN2B1 MRPL54 IFFO1 PLEKHB2 IRF2BP1 KLHL24 PHKA2 KIAA2013 MAPKBP1 MAGED1 PDP1 RBKS HTATIP2 MIPEP NBEA LYSMD1 ODF2L NLGN4Y MADD LY86 MYD88 INCA1 KIZ LHFPL2 MYOF GSTM1 MFSD2A KLHL11 LEF1 LIG1 MLH3 ISG20 NME4 NCEH1 IL4R MCM4 LENG8 LRRK1 LONRF3 LMO4 MRFAP1L1 IPO4 DMTN NTNG2 MSTO1 LRP11 HOPX ITGB1 MCM5 ITPRIP KLHL3 SERPING1 MAFK PTBP1 PBXIP1 HMGN4 LAMTOR1 TMEM129 INPP5K LMAN1 METRNL NDUFA2 INPP5E XAB2 POMT1 LARP4B ORMDL2 PPIL2 MATN2 MADCAM1 HIPK3 MAP7D1 JMY PLIN5 MAIP1 PAIP1 NDRG2 MTA3 KIF23 MEF2D KANSL2 LRRC41 MBD4 LGALS3BP KNTC1 PUS10 NUP62 PLEKHF2 HPCAL1 MDC1 LGALS3 PRDM8 NDUFB7 RAPGEFL1 KMT2C MEGF8 LITAF MAPKAP1 LIMD1 POLR1C IARS2 NUP188 IRAK3 LARP7 HNRNPUL2 SLC16A11 OCEL1 INPP1 LRRC14 MDFIC LSS KLRC1 MLX DNAJB14 NAV1 KIDINS220 MAGT1 LY6E JAKMIP2 IMMT MTOR HEBP2 INPP4A MCM3 LHPP MSRB1 EPM2AIP1 LCK HMGCR IDH1 MAP4K3 NXF1 MCOLN3 MRPL22 INO80C NCK2 LUZP1 MOV10 RPL10A LRRC45 KATNB1 PRRG2 MED13L RHOT1 MAP4 LIMK2 GZMA DCP2 NSUN3 ITPKC KCTD5 PTTG1IP OGFRL1 NRIP1 LAMP3 RSBN1L NCOA5 ORC4 HMGCS1 KCTD13 DBNDD1 NSMCE1 GPX1 LRRN3 VSIR NDST2 MCOLN1 MAP4K4 MIA3 LSM4 NRGN IL7R HINT1 NEK2 NDUFS6 NCALD MPHOSPH9 NKD1 KLHL7 SIRT3 LILRB1 IRS1 LGALS4 MPRIP METTL5 MRPL28 MRPL2 KLRD1 HMGCL MTAP TYSND1 MXRA7 LSP1 FPGT STAP2 KPNA2 LRWD1 IFNG MANBAL PKD2 PDE5A IL3RA MDM4 MPZL2 HNRNPA0 PLPP1 NT5E HTATSF1 LPAR6 KIF22 IGFLR1 MAPK11 SASH3 MTMR14 HDHD5 ITPRIPL2 NFATC1 MAML2 MGRN1 MFSD8 MBTPS1 IFT80 MLYCD ITGB7 IDI1 KLHL6 RAB3IP IFI44 KDM6A MYL6 NAAA KRABD3 MID1IP1 IGF1R MPP7 MXD4 LZTFL1 MYO15B IL1RN KLF10 PRR4 HNRNPA1 MAT2A MPP1 MBP KRT18 NAP1L4 PAWR IQGAP2 IRAK2 NOP58 LEPROTL1 RAB11A MLH1 MORC3 MGLL LIMD2 KIAA0040 LCP2 PASK NABP1 PEA15 NEDD4L HYI EVL KLHDC10 KIT RTCB USP16 ZFX IKZF3 OAZ2 IRF9 PTPN13 STAT4 NFIL3 NEURL1 LONP2 LSM12 LIPT1 LRRC8C INPP5F LRCH4 LAPTM4A KEAP1 NFIC NXT1 NUDCD1 MED8 NKIRAS2 VEZT MAPK3 LZTS3 INSIG1 INVS MED9 ITPA PHF12 MBNL3 MYC IFT140 PCSK6 INPP5A IRF8 NOG KCNK6 LY75 IL16 INTS3 KIAA0930 MAPK14 MAN2A1 LETMD1 LPCAT1 ITPR1 MLLT11 SPATS2L KDM4A MAP6D1 METAP2 LIX1L MTUS1 MYH10 HSPA1A NFE2L1 IFT74 MRPS12 SERPINB2 PPIL6 LRIG1 N4BP1 PSMA2 NUBP1 NUDT18 MKRN1 MN1 MANF LAS1L MTFR1L MRPL46 LRPPRC HMMR MAL LAT2 KLRK1 MAP4K5 KYAT1 PFKFB2 GNAS IFITM3 MX1 NBEAL1 NDUFC2 LILRA1 LSM14B IPCEF1 RGS5 MTSS1 MUL1 INTS4 NFE2L3 NCAPG2 KIF11 SLC25A34 TCEA2 IRGM MDH2 SLC13A4 ORMDL1 HSPA14 METTL23 MBTD1 KLHL17 METTL9 NDUFA12 MVD GTPBP8 KIAA0753 RAD51AP1 MEPCE HPGD OTUB1 MRPS30 MAN2A2 KCTD12 MAPK9 NCBP3 LPAR2 MAP7 PEPD KDM7A JUN MGA KMT5C NQO1 SETX NAGA TP53 NCS1 MESD HLTF VCP LTB MBNL2 MYB JMJD6 TRAFD1 MCAT P2RX5 LYAR LYRM2 DTWD2 KIF13B MARF1 KCNQ5 NEMF MAU2 QRICH2 MATK MYO1F HSPH1 NKTR NDUFS5 MMADHC KLF16 ICAM2 IER3 IL10RA NUDT15 MAP3K4 LMBR1L PELI1 MUC1 IFNAR2 MACO1 LPXN ITGA4 LRP12 HMGB2 SLC71A2 IRF1 LAIR1 PFKFB3 MAK16 MTCH2 MCM10 NCKIPSD MOK MRPL12 PPM1D LOXL1 MLST8 METTL2B NUP62CL LEO1 PLIN2 TMEM214 KCTD9 MRC2 NPLOC4 MTRR LCLAT1 LYZ KPNA3 STARD4 PLCD4 LYSMD3 TK1 S1PR1 HMCES LIN54 HMOX2 TNFAIP2 KCNA3 MICALL1 MAFG IDH3A NDFIP1 LSM2 KHK ING2 MYL12A MBOAT1 HP1BP3 MEMO1 MANSC1 FBXL8 LMF2 MFSD1 NPDC1 MARCKS ITPK1 MBTPS2 NREP MYPOP TAGAP MCF2L NAF1 SNAPC1 RGS9 PDK1 OXR1 NLRP3 MZB1 ITGA1 IFI27 KBTBD2 LAMTOR3 KTN1 KIAA0586
Column: BLOODA_ADV-2025-015894-mmc3.xlsx-Gene_Sets-Unnamed_80

Paper: PMC12305223 (part 12 of 27)
